Paper: PMC12077899
Source: Rummagene, which extracts columns of genes from supplementary tables. Genes are given as human symbols even where the study used another organism, and not in the table's order.

Column: jci-135-182040-s181.xlsx-Fig_2D-Unnamed_1
Genes (76): VIM, DCN, CTLA4, CXCL2, HLA-C, KRT6B, CPA3, STAT1, HLA-DPB1, HSP90AB1, IGFBP7, MT2A, HLA-DPA1, GLUL, HSP90AA1, ANXA2, HLA-A, CCL5, KRT14, COL6A2, HLA-DRA, HLA-DRB1, TYK2, MZT2A, FABP5, B2M, COL6A1, S100B, COL3A1, TPSAB1, COL1A2, XBP1, IL32, KRT16, CD74, MZB1, C1QC, TPSB2, GNLY, CCL18, RPL37, SOD2, C1QB, HSPB1, CHI3L1, KRT6A, KRT17, HLA-B, HLA-DQA1, MS4A1, KLRK1, C1QA, HLA-DQB1, CD8A, S100A9, LY6D, KRT5, PLAC8, CTSG, PSAP, RPL21, COL1A1, CD63, CD68, KRT1, LCN2, MMP2, IL7R, SFN, S100A2, KRT6C, CSF2, VWF, LYZ, S100A8, KRT10

Column: jci-135-182040-s181.xlsx-Fig_2F_G-Unnamed_7
Genes (420): TIGIT, COL1A2, CXCL8, CD79A, CXCL12, PDCD1LG2, DDR2, ARF1, XBP1, MMP2, BTG1, COL15A1, CD9, CXCR5, LTB, CXCL9, CD8A, SREBF1, SCGB3A1, CLEC10A, SLPI, MMP1, MAF, CCL19, CD74, RGS2, S100P, THBS1, EGFR, HLA-E, KRT15, RPL21, MKI67, HLA-B, GLUL, COL6A2, IL1R1, ITGB4, ITGB8, TAGLN, CXCL14, AZU1, STAT4, DCN, BGN, ITGAL, HSP90AA1, IL27RA, IL12RB2, FZD4, OASL, B2M, CD300A, CD274, CD14, SRGN, JAK1, GPX1, FASLG, ANXA2, IFI27, HLA-DRB1, KIT, KRT17, ADGRF3, IGFBP6, TACSTD2, CD68, CCL8, CXCL1, ETS1, RGS1, LMNA, WNT5B, MT1X, LGALS3, IL6R, CXCL10, PECAM1, CD27, PDCD1, LIF, LAMP3, CSF1R, CD209, LCN2, KLF2, HCST, CD47, COL3A1, RPL22, IFITM1, HLA-A, MARCO, IGF2R, LAIR1, CSK, IL1B, FZD7, TGFBR2, CFLAR, ADGRL4, GPNMB, TWIST1, RXRA, CDH5, EMP3, CCL5, S100B, IFITM3, TLR4, SAT1, CCR5, LGALS1, DUSP1, SELL, TPSAB1, SELENOP, FGR, SLC40A1, CD48, TWIST2, FGFR3, DUSP5, ADGRE5, GPX3, DUSP4, ESAM, MIF, LAMP2, KRT1, KRT6A, SFN, CD3G, CD3E, CAV1, FOS, AZGP1, MRC1, DST, ITGA5, TNFRSF14, IL2RG, H4C3, IL32, CFD, TIMP1, CST7, VIM, CCL18, IL11RA, CD34, RUNX3, FYN, IDO1, FN1, CDKN1A, HSP90B1, FGFR1, IL3RA, GZMA, CD163, CCL13, PDGFRB, NOTCH1, COL6A3, KRT5, IL10RA, XCL1, SLC2A1, CXCL3, ITGB1, SOX9, BCL2L1, TYK2, MRC2, IRF4, CXCR4, IL2RB, FCER1G, NKG7, TUBB, CCRL2, FGF7, SERPINA3, STAT1, H2AZ1, CCL4, COL9A2, LUM, GPR183, CTNNB1, CDH1, GZMH, CD83, CSF2RB, GATA3, CD37, CSF2RA, FLT1, PTGS1, MMP9, CD38, TNFRSF13B, TNFSF13B, IL1RN, FLT3LG, SPARCL1, IL4R, S100A9, KLRK1, TNFSF10, SOD2, MPO, PTPRC, ITGA6, CMKLR1, CD4, C1QB, FYB1, ST6GAL1, COL6A1, CCR7, RBPJ, CLEC2D, CD24, IL13RA1, C1QA, STMN1, CHI3L1, WNT7A, IGFBP5, CD84, KRT16, CD59, ITGAX, FABP5, DUSP2, IL6ST, VWF, CLU, BMP1, S100A4, CCL3, KRT14, CLEC7A, EZH2, ANXA1, CLEC5A, NFKBIA, RPL32, NDRG1, MZT2A, FKBP11, IL2RA, S100A6, HLA-DPB1, CASP8, TPSB2, KDR, S100A8, EIF5A, KLRB1, PDGFRA, IGFBP7, VCAN, ITK, CHEK1, CD3D, THBS2, PTGDS, CLDN4, HSPA1A, ICOS, CALD1, IER3, COL14A1, COL5A2, IL24, FZD6, LY6D, ITGA1, ARHGDIB, CD40, AQP3, RORA, PSAP, GZMK, GSTP1, HLA-DPA1, CTSW, YBX3, NOTCH3, HLA-DRB5, HCAR2, TGFB1, CLEC4E, CD28, HSPB1, PTPRCAP, FGF1, GAS6, CIITA, EPHB4, CD69, TNFRSF18, COTL1, TM4SF1, CXCL16, HLA-DQB1, IL16, LPAR5, CD33, ITGB5, CLEC12A, ITGAM, EPHA2, MMP10, SQSTM1, LGALS9, SRC, CCND1, IL7R, MS4A1, COL17A1, RXRB, RELT, EZR, LAG3, IL33R, TAP2, RPL34, CD53, CRIP1, RAC2, COL4A2, HCK, SPOCK2, EFNA1, GADD45B, NOSIP, APP, JCHAIN, RARRES2, NPPC, GNLY, SEC61G, CELSR1, KRT10, HMGB2, DDR1, HLA-DQA1, CCL21, OAS2, CD63, COL18A1, ITGA3, CD2, COL1A1, JAG1, CPA3, SERPINA1, HPGDS, ZFP36, ITGB2, CELSR2, CD80, PPARA, SPP1, HLA-C, KRT6C, HLA-DRA, TNFRSF4, CSF1, TNFRSF1B, KRT6B, CD86, BCL2, TYROBP, C1QC, KRT80, ATM, GSN, S100A10, LYZ, RPL37, ENG, MX1, COL12A1, CXCR6, CXCR3, MGP, CD44, CCL2, BTK, CD52, CXCL2, NR1H3, COL4A1, COL5A1, PRF1, MT2A, MZB1, RAMP2, SNAI2, MMP12, SERPINB5, MMP3, HSP90AB1, KRT23, CTSG, FCGR3A, GZMB, JUNB, ICAM3, IRF3, CTLA4, NLRC5, S100A2, COL5A3

Column: jci-135-182040-s181.xlsx-Fig_7K-Table_DE_between_IDO1_IDO1_CD274_spots_and_CD274_spots_from_P1-P2_Indian_L_don_PKDL_source_data_for_Fig_7K
Genes (289): TGFBRAP1, MBP, CASS4, GNG10, BIN2, IDO1, SLX4IP, SRGN, SPOCK2, LSP1, PARP9, TAGAP, LCP2, WIPF1, ARHGAP25, PARVG, IFIT3, HLA-DRA, NCOR2, HLA-E, EVI2B, SLAMF8, CGAS, STAT1, FCGR3A, ZYX, PPP2R5C, S100A10, NOL8, ITM2A, GBP1, FXYD5, HLA-DQA1, TP53INP1, TRPV2, ARHGAP45, PTPN7, JAML, OBI1, ZNF445, GMFG, HLA-DPA1, SOD2, PPP2R2B, LRRC57, MPEG1, DMXL1, SNX10, CXCL13, GZMB, KDM2B, SASH3, S100A4, ABCD2, CD37, MLKL, ARHGEF1, SLFN5, ZBP1, CD74, CD3D, TMSB4X, CSNK1G1, PTPN22, CST3, POLR2L, IKZF1, ADGRD1, PLA2G2D, AKAP8L, TNFRSF9, TRIM22, UBA7, GPR132, SIGLEC1, HLA-F, STK17B, CD3G, RELB, CXCR4, KIAA0586, LYZ, STK17A, GZMH, PTPRJ, SLAMF7, SH2D1A, ADA2, IRF2, MS4A6A, HLA-A, PTTG1IP, CST7, IL10RA, MALSU1, CD86, FCER1G, TRERF1, UBE2Z, ARGLU1, GIMAP4, CMC1, DPYD, CD40, FAM91A1, ITK, CTSS, PAF1, ADPRH, ANXA6, B2M, LAG3, SELPLG, IFI30, PLEKHG2, MYO1F, CCL4, S100A14, SDCBP, FGD3, PTPN6, GRAMD1A, ITGAL, ADGRE5, CD80, SHTN1, CD99, CORO1A, CYBC1, SAMD3, HLA-DOA, TRIM29, CXCL10, OMA1, SPCS2, LIPA, HCLS1, EVL, GRB2, CXCL11, MAN2B1, ZNF318, HLA-DRB1, ARPC1B, IRF1, MS4A7, CRB3, EDARADD, DCK, CCDC88C, MDFIC, LPCAT2, KLRK1, VSIG4, COMMD1, GIMAP5, TMEM176A, DYSF, FGL2, SLC25A40, CHST12, AOAH, DMKN, AKAP11, FMNL1, MARF1, ACTB, CTSW, CD274, GBP5, ALOX5AP, DOK2, EEF2, RTN1, BIRC3, PLEKHJ1, BROX, IFI16, CASP8, DOCK2, HLA-DPB1, CIAO2A, CCL5, NCF4, CCDC66, ARHGAP9, NCKAP1L, NUDT16, ACOT9, FCN1, RAB8A, CRIP1, INPP5D, ANTXR2, DDX5, MYO15B, LGALS2, LAIR1, GLIPR1, DTX3L, HLA-DMB, S100A6, IKZF3, MIA2, CTSZ, NCF1, PLAAT4, HSPA8, LILRB4, SF1, PLEK, PSMB9, AIF1, CLEC10A, FYB1, RBBP7, FAM117B, GIMAP1, CD6, GLS, IL2RG, CALHM6, CERS2, MICA, FAM107B, COTL1, CCL2, RBM17, ANXA5, CTSB, PSAP, LIMD2, MCTP1, ANXA1, CBLB, RAB29, WARS1, FTH1, LPGAT1, MDC1, PTPRC, GSTO1, GZMA, S100B, CD84, PLD4, SYNRG, TERF2, PLBD2, IL32, RHOA, CYTH4, METTL18, LCP1, TIGIT, IGSF6, RECQL, SAMSN1, MMP9, TIAL1, IFNG, ZNF519, CORO7, ANXA2, SLAMF6, C16orf54, PBDC1, CLEC2D, TMEM107, TNFAIP2, CXCL9, UBAP2, CPVL, ITGB2, HLA-DRB5, SDC3, CIITA, OAS2, ERICH1, CD4, MCOLN2, ZFYVE28, MAPK8, SLC36A4, XRN2, ARHGDIB, MANEA, SPN, MSL2

Column: jci-135-182040-s181.xlsx-Fig_7K-Unnamed_7
Genes (293): MYO15B, RTN1, ZYX, C16orf54, BIRC3, GRAMD1A, CIAO2A, CD80, MS4A6A, LRRC57, CXCL10, ARHGAP9, ARHGAP25, GZMA, HLA-DOA, DPYD, SLX4IP, ACTB, GZMB, GIMAP1, SLC25A40, CXCL11, RECQL, IKZF3, FXYD5, CYBC1, IFIT3, PARVG, HCLS1, GLS, HLA-DPA1, MANEA, UBA7, MIA2, CGAS, SF1, DDX5, METTL18, IL2RG, HLA-DMB, CD4, MCOLN2, GIMAP5, EVL, PTTG1IP, RBBP7, IL10RA, PLAAT4, IFI16, SLAMF8, PTPRC, XRN2, TNFAIP2, CD3G, SAMD3, S100A14, MBP, HLA-DRA, OAS2, MCTP1, HSPA8, PTPN7, FCER1G, SAMSN1, TAGAP, CHST12, MAN2B1, IRF1, NCF4, CST3, SDC3, CCL4, DYSF, ITM2A, ITGAL, SOD2, TGFBRAP1, RAB29, FYB1, CORO1A, BIN2, UBAP2, LPGAT1, GMFG, CCL2, ANXA2, HLA-DRB5, SLAMF6, CEP120, SRGN, PTPRJ, VSIG4, DMXL1, ARHGEF1, STK17A, FCN1, HLA-A, PLEK, AOAH, SNX10, CLEC2D, WIPF1, ARPC1B, SPCS2, ZNF445, IDO1, TNFRSF9, TRPV2, ADPRH, LPCAT2, CALHM6, CRB3, DOK2, ZNF318, ARHGAP45, ZFYVE28, CPVL, EVI2B, PLD4, LIPA, ITGB2, CSNK1G1, NCOR2, FAM117B, FGD3, TIGIT, CTSZ, S100A4, CTSS, ANXA6, SELPLG, INPP5D, JAML, TMEM176A, GIMAP4, IRF2, TIAL1, SLFN5, CTSB, DTX3L, SPN, GSTO1, ADGRD1, GBP5, SASH3, DOCK2, TACC1, ADA2, IKZF1, UBE2Z, IGSF6, ARHGDIB, KIAA0586, NCF1, CD86, PARP9, POLR2L, CTSW, CERS2, SLAMF7, ABCD2, GLIPR1, CYTH4, CD74, CBLB, RAB8A, HLA-F, MLKL, TRERF1, CLEC10A, CXCR4, ACOT9, CRIP1, CXCL9, S100A10, PLEKHJ1, S100B, PSMB9, AIF1, LCP1, TRIM29, PAF1, GRB2, PTPN22, CCL5, MALSU1, MSL2, ARGLU1, MDC1, CD99, B2M, FAM91A1, DMKN, PLEKHG2, HLA-DPB1, FTH1, CD40, ERICH1, PSAP, GBP1, SIGLEC1, PTPN6, DCK, CCDC88C, EDARADD, CXCL13, FCGR3A, KDM2B, FAM107B, LAG3, TMEM107, HLA-DQA1, CST7, MDFIC, DTNBP1, AKAP8L, OMA1, BROX, FMNL1, CD6, CIITA, PLBD2, RELB, RNF166, COTL1, SLC36A4, CASP8, GNG10, RBM17, MAPK8, IFNG, TERF2, MPEG1, LCP2, MMP9, ZNF519, STK17B, ALOX5AP, SDCBP, LSP1, CD37, AKAP11, CMC1, ANXA1, PPP2R2B, CD274, SYNRG, SH2D1A, STAT1, NCKAP1L, HLA-E, EEF2, IL32, HLA-DRB1, CCDC66, TMSB4X, SPOCK2, MARF1, ANXA5, MYO1F, TRIM22, MICA, LGALS2, SHTN1, COMMD1, CASS4, LAIR1, FGL2, PPP2R5C, CD84, GZMH, RHOA, NOL8, ANTXR2, S100A6, CD3D, ADGRE5, CORO7, TP53INP1, KLRK1, MS4A7, LILRB4, WARS1, PBDC1, NUDT16, OBI1, LYZ, ITK, IFI30, LIMD2, GPR132, ZBP1, PLA2G2D

Column: jci-135-182040-s181.xlsx-Fig_7L-Unnamed_7
Genes (994): ITGB2, CASP4, C5AR1, GBP1, CTSL, LIMS1, SAMD9L, CXCL5, NFKB1, NCF2, CD40, SLA, CDH5, PTGER3, PLAAT4, INSIG1, IFI30, ARAP1, EMILIN1, POSTN, DPT, MIF, PDLIM7, LRRC15, RCN3, GNA13, EFHD2, CHST11, NIBAN2, EEF2, NINJ1, NNMT, PSTPIP2, TMEM176B, MT2A, ARPC1B, OSCAR, S100A6, WIPF1, HLA-DMA, KCTD12, FSTL1, MYDGF, H4C4, N4BP1, PAG1, SKAP1, PPP1R16B, PITPNA, STAT5A, CD53, IL4I1, LUM, RSAD2, IFITM1, NCF1, SNX10, SPCS3, RNF166, TGOLN2, HLA-DOA, GXYLT2, CXCL8, CCN5, NUB1, SASH3, OGFR, EHD2, NLRC5, NRP1, SP110, LGALS3, CDC42SE2, CD3G, TIMP1, ARPC5, LSP1, FCER1G, TNS3, GABARAP, HCST, DRAM1, BEX3, CKAP4, IFITM3, CCL5, OAF, SDC3, CSF1R, S100A11, AQP1, LAMB3, UAP1L1, KRT5, VAMP5, SLC2A3, IL17RA, SIGLEC10, PLTP, PSMB10, IVL, IGF2R, NPC1, SLAMF8, IRAK3, TLR2, SNX20, PTK2, CNOT12, HSPA5, SLC2A4RG, OAZ1, RNF149, PLEKHO2, NUP62, GRK2, RASSF4, ZFYVE28, GZMB, SIGLEC1, KLF6, PEA15, FRMD6, INHBA, AKNA, SUSD6, UPP1, ATOX1, SERPING1, CCDC88B, LRCH4, CYRIA, PI3, PPP6R1, ISG20, RHOH, LAG3, PARVG, SSC5D, PIM1, HTRA1, CCL4, THY1, AEBP1, MARVELD1, GSTO1, ADAM12, DEF6, ANTXR1, SPARC, ARF4, S100A8, LYPD3, PECAM1, KRT14, PLA2G2A, BIRC3, SELPLG, SLIT3, TKT, FERMT3, MSN, CTSZ, LOXL1, ZNF385A, SAT1, UBC, CDC42SE1, IRF8, BCAT1, HK1, TUT7, PTPRJ, MMP12, HERPUD1, ARF3, RELT, DDIT4, CLCN7, SLC8A1, ERO1A, BCAP31, CDKN1A, RHOF, CSTB, DOCK2, CEBPA, CAPG, PYCARD, CHPF, FBLN2, BST2, FAM53B, PTGES3, ZNRF1, ACP2, KRTDAP, DENND2D, EGR2, ZFP36, GK, GRN, CYC1, CLIC1, TMSB4X, P2RX7, CXCL16, PCOLCE, FKBP5, RASGEF1B, PSMA1, HSD11B1, CASP8, SH3BGRL3, RNF19B, SERPINB1, TMC8, NDUFA2, CNN2, CCL8, DUSP2, COL14A1, PTGDS, S100A2, IKZF3, RNF114, SEPTIN1, CLEC7A, TNFRSF1B, PLS3, ANXA2, TXN, KRT16, LOX, TALDO1, EPSTI1, LIMK1, OASL, EGLN3, YWHAQ, MCAM, CMPK2, FKBP9, BCL2L11, PSENEN, SH2D2A, MFAP4, ATP6V1F, TPM2, LY6E, FTH1, GPSM3, P2RX4, FBLN1, SHKBP1, KLHL6, ARGLU1, CTSD, PREX1, TNFAIP3, CXCR4, GLIPR2, ASPN, SERPINA1, MMP11, COL12A1, CCL19, RAB4B, ITGA11, IGFBP4, MTDH, TMX1, LMNA, FKBP10, ETV7, TMBIM1, PRDM1, DCN, IL32, MAP4K1, MFSD12, TSC22D3, COXFA4L3, CSF2RB, STK17B, CD163, SLCO2B1, RNASET2, ATP5F1B, ISG15, HDGF, DBI, FCGRT, S100A10, NBL1, SEM1, PDGFRB, CNDP2, MRC2, NPC2, FOXP1, HS3ST3B1, CYCS, CAVIN1, MMP3, TFRC, OLFML2B, ENO1, IL7R, G0S2, FCGR2B, GLUL, IL1B, DOCK8, CCNI, MLLT6, ZFAND5, NFAM1, FNDC1, PDLIM5, CD209, IFIH1, HDLBP, COL1A2, ANP32E, CCL18, COL11A1, CDC42EP1, PTPRE, GRAP2, BTN3A1, MAGED1, PGK1, UQCRC1, PTK2B, PMP22, GZMA, HK2, NHERF1, SLC11A1, A2M, MT1X, ATF5, SPON1, G3BP2, SPI1, SRC, APOL3, PTAFR, MFAP5, TBC1D10C, ITGB5, EMILIN2, PTK7, SEMA4D, FLG, LGR4, LGALS2, FGR, TGFB1, NME2, CTSC, MYO1G, COL4A1, ZFP36L2, JCHAIN, NR1H3, OLFML3, LGMN, TRADD, HSP90AA1, CHCHD2, SEMA3C, HSPB1, LCP2, NAMPT, CCR1, C1S, CA2, ARHGDIB, ITGB1, HIF1A, ARPC3, FARP1, IL1R2, FMO1, RUNX3, PRKX, SPRR2D, DAB2, NCOR2, ATP2A3, M6PR, SLC43A3, IGSF6, QSOX1, CMTM3, DUSP4, FCGR1A, KANK2, ATP5MF, FGL2, NUPR1, SOCS3, PALLD, CFLAR, KCNAB2, BCL2A1, GZMH, IGF1, ID4, JAK3, PTPN7, ETHE1, TIMP2, IER3, PTPN12, SMCHD1, SLC15A3, PSMB2, TUBA4A, EHD1, CD82, SELENOP, BRI3, GRINA, FLOT2, CSNK1G2, C3, ITK, GNS, CTSB, CD36, FBP1, FOS, TMBIM6, TGM2, RELA, MT1H, GBP5, CLEC10A, COL18A1, NBEAL2, CFH, S100A4, PLSCR1, SRGN, C1QC, ITGAM, ADAMTS12, DSC2, CALHM6, KDELR2, PRKCD, SSR4, KLRK1, TNIP1, IGFBP5, ISLR, ID2, CXCL12, FN1, GBP4, SERPINF1, PSMA7, FURIN, IL2RB, G6PD, SAMSN1, CYB5R3, ACTG2, CP, C1orf198, COX5A, CD99, ITGB7, MXRA8, UBE2L6, PIK3CB, SFRP2, CTSH, RAPGEF1, LIMD2, CSF1, ARHGAP45, NCKAP1, DSG1, ADM, CST3, MX1, PLAUR, HSPG2, ATP6AP2, COL5A2, PCDH18, CSGALNACT2, TNF, SPP1, HLA-DQA1, CLU, MACROH2A1, ANKRD22, RHOG, H3-3B, SYNGR2, APOL1, RGS1, CD69, GPNMB, SRSF7, ADGRE5, ARL6IP5, TMEM140, GSAP, SUN2, TNFSF10, THBS1, SCPEP1, TTC3, PDCD1LG2, ARHGAP18, RAB5IF, NOTCH3, CYBA, TNFRSF6B, STAT1, PRRC2C, CERCAM, C1R, SH3BP1, PLEK, VEGFA, SPN, NFKB2, APOBR, IGFLR1, POLR2G, ARPC2, ALOX5, SQOR, GM2A, IFIT3, LITAF, STOM, COL3A1, CD14, P3H1, PSMA5, UACA, SLC38A1, DDRGK1, FBN1, SLC7A11, LPXN, FPR3, SCO2, ADA2, CD86, ARHGEF1, PPIF, ATP5IF1, SPRR2A, IL10RA, APOE, CALCOCO2, COL6A1, CD74, HMGA1, CD274, GPCPD1, ZC3H12A, C1QB, EHBP1L1, SOD3, AIF1, LYZ, CD44, SFI1, TMEM158, COX6B1, PSMB9, APOBEC3A, SERPINB2, COL6A3, PSME1, MZB1, SERPINE1, THBS2, KIAA1217, ATP6V0D1, ACTA2, PTPN1, TGFB1I1, BZW1, IRAK1, CFD, LTBP3, GAS6, TAP2, MARCKS, CALD1, PSMB8, AP5B1, ATP6V1B2, PGD, PTGIS, DUSP1, MMP9, ALDH2, SOD2, TRAF1, CORO1A, COL16A1, HLA-A, ZAP70, LTB, ARHGAP4, IDO1, RAC2, CLEC2D, PARP8, MYD88, MEGF6, UBD, ARRB2, LAMB2, MS4A7, SLAMF7, LAMP3, IER5, ACTB, C1orf162, C12orf57, STC2, TIMP3, CCN2, LGALS1, KRT6B, PSME2, SYNPO2, HLA-C, IFITM2, DST, PRRX1, CCNL1, H3C4, CD8A, PLEKHO1, TAGAP, PDGFRL, JPT1, ARHGAP25, CD7, PIK3CD, GPX3, TPSB2, SPOCK2, APOL6, PPP1CA, ATF4, GBP2, TNFSF13B, CD4, DNM1, HK3, VTI1A, SLC31A2, TRIM8, JUNB, HNRNPDL, ECM1, GSTK1, LAMA2, PSD4, S100A14, LAPTM5, PERP, HLA-F, SLPI, GCH1, OAS2, FTL, CHMP4B, NFIB, COL4A2, GRAMD1A, ATP6V0B, MPEG1, CA12, ABR, CYBB, AURKAIP1, SYNE2, KDM6B, PFKP, PXDN, APOD, ARF1, ITGA3, LAMC1, FCGR3A, STAB1, CNN3, CHI3L1, MMP14, COX8A, CDV3, CTHRC1, LST1, MDK, HCLS1, MARCO, HMOX1, ATP5MC3, CDH11, PSMB4, TFEC, SMOC2, VAMP8, GJA1, STXBP2, S100A16, PFN1, FERMT2, SET, SLC2A6, FOLR2, PHLDB1, TNIK, VOPP1, CD3E, RGS2, SFMBT2, DNAJB1, ITGA7, PLXDC1, MXD1, CD68, PMEPA1, CCND2, ANPEP, NFKBIE, ANGPTL4, PIK3AP1, IKBKE, CD6, PHLDB2, EDEM1, POLR2L, IRF1, PLP2, MS4A6A, PSTPIP1, SAMHD1, ETS1, ENAH, LAMB1, MAP2K3, CPVL, CNBP, MMP1, MYL9, MT1E, S100A9, GNLY, TAGLN, ANXA1, BGN, NDRG1, IFNGR2, IL1RN, SECTM1, TREM1, ALOX5AP, IL2RG, RNF144B, VGLL3, FMNL2, GIMAP4, VSIG4, CCND3, IL27RA, CSTA, RTF2, RNF213, TAPBP, MT1G, SOCS1, NUAK1, SMCO4, HLA-DRA, MYO1F, ERN1, APOC1, SH3PXD2A, VCAN, PODN, IL18BP, CXCL11, ARHGAP9, HNRNPLL, TAGLN2, IFNG, RALA, DEK, SORBS3, CXCL9, CYTIP, C1QA, LRP1, ACP5, RAB5C, FABP4, CD3D, STX11, ADAMTS2, SBNO2, OAS3, LIMK2, CD52, EMP3, PRSS23, PPP2R5C, LIPA, EIF4A1, SERPINB9, ATP6V1A, ARHGEF10L, B2M, PPP1R18, HLA-DPB1, SLC2A1, CYRIB, COTL1, CCDC80, CTSK, SLC39A8, TPM1, FCGR2A, CYTH1, BHLHE40, ANGPTL2, MAPK13, SLC1A3, GIMAP5, NFKBIA, COPZ2, FGD2, NREP, H1-10, ACAP1, IFI6, CD93, F13A1, NAPA, FYB1, GPI, HNRNPC, COL6A2, CREG1, YWHAG, TNFAIP2, CRYBG1, HLA-DMB, GJB2, TRIM22, CNFN, SFRP4, NT5DC2, STK4, PSAP, CIITA, CREB3L1, WARS1, KYNU, CD96, TAP1, SLC16A3, SULF2, HSPA8, RNASE1, SLA2, H2BC5, CD248, IKZF1, SPINT2, LAMA4, DEGS1, CMTM6, PSMA4, P3H3, RAB27A, PFKFB3, SLC39A7, H1-5, BID, MXD4, SLC3A2, KRT10, OPTN, TENT5C, RNF130, F3, CXCL14, VAT1, ICAM1, DDX3X, NFIX, CYBC1, THEMIS2, MMP2, SEMA4A, FAM3C, TSPAN14, C1QTNF6, DPYSL3, PARP14, KRT1, HLA-E, CALML5, TOP1, VAV1, ASAH1, CSF2RA, SDC4, SLC43A2, GABARAPL1, MBD2, SMAP2, QPCT, EVL, H1-4, EFTUD2, TCIRG1, RHBDF2, OGN, XBP1, PCBP1, CARD19, CST7, ITGAX, HCFC1R1, CXCL10, LAP3, RARRES2, TYMP, RBM3, JUN, NKG7, FGF7, LCK, SCARF1, PRF1, KRT2, CIMAP1B, COL5A1, GMFG, CD37, MBP, IGFBP7, TYROBP, HMCN1, LCP1, HLA-DPA1, CPXM1, CD8B, ADAR, DRAP1, SGK1, MOB1A, ACSL1, CTSS, SPON2, FMNL1, IFI27, AOAH, COL1A1, RILPL2, ODC1, AQP9, ATP9B, PILRA, ITGAV, PTPRC, RASGRP1, GRB2, MCL1, CALR, PTPN6, TRABD, EML4, SDCBP, ACOT7, ZNFX1

Column: jci-135-182040-s181.xlsx-Fig_7M-Table_Top_50_correlates_of_IDO1_and_CD274_from_the_three_patient_cohorts_source_data_file_for_Fig_7M
Genes (51): CTSS, SLC11A1, FTH1, SLC39A8, IDO1, PLAUR, KYNU, IL32, PGD, CD274, SNX10, GLUL, PLSCR1, IFI30, WARS1, SQSTM1, AQP9, CTSL, CD44, SRGN, FCER1G, CAPG, GZMB, MT1H, MMP1, GBP5, PFN1, LAPTM5, CTSD, NR1H3, MT1G, CSF2RB, LYZ, FBP1, BRI3, CCL18, GBP1, PSAP, CTSB, SOD2, ICAM1, TXN, CYBB, MT2A, COXFA4L3, G0S2, CTSC, C1QB, LITAF, CTSZ, TLR2

Column: jci-135-182040-s181.xlsx-Fig_7M-Unnamed_4
Genes (51): CCL18, IL32, WARS1, LAPTM5, GBP1, FTH1, SQOR, SLC39A8, MT1H, TYROBP, STX11, MT2A, GLUL, SRGN, MMP3, CTSB, LYZ, SNX10, MMP14, COXFA4L3, KYNU, PLAUR, IDO1, HLA-A, CD44, AQP9, SAT1, IFI30, GRINA, S100A6, CTSC, FBP1, G0S2, IL24, GZMB, SLC11A1, SIGLEC10, GBP5, MT1G, CYBB, MMP1, FCGR3A, PLSCR1, SLC7A11, SOD2, CTSS, CD300E, NAMPT, FCER1G, NR1H3, IL1B

Column: jci-135-182040-s181.xlsx-Fig_7M-Unnamed_8
Genes (50): FGL2, CD86, CXCL10, HLA-DRB5, PSAP, FTH1, FCER1G, MCF2L2, CLEC12A, LPAR6, IKZF3, ACTB, HLA-DRA, TMSB4X, PSMB9, CD80, IL2RG, KLF6, SPN, FXYD5, EVL, LCP1, TRIM22, HLA-DPB1, FAP, IFI30, WARS1, MCTP1, CORO7, CD58, MCOLN2, IFI16, CXCL9, COL4A6, CD6, NPIPB2, HLA-DRB1, GZMA, LSP1, B2M, HLA-A, ZNF879, GBP1, IL32, WIPF1, RECQL, CD274, SPACDR, CST3, LYZ

Column: jci-135-182040-s181.xlsx-Fig_7M-Unnamed_13
Genes (51): GZMB, MS4A6A, IDO1, HLA-E, HCLS1, NCOR2, CXCL9, IFI30, B2M, CXCL13, CD74, SLAMF6, GBP5, HLA-DPB1, LAG3, HLA-DRA, TMSB4X, HLA-DRB5, IL32, HLA-DMB, CTSS, CCL5, GBP1, FCER1G, ARHGDIB, IL2RG, IRF1, HLA-DPA1, SOD2, GZMA, FTH1, PSAP, SRGN, CST7, HLA-A, FGL2, S100A4, PLA2G2D, MPEG1, ARHGAP9, KLRK1, CLEC2D, PFN1, CTSZ, LIPA, PLEK, CLEC10A, ITGB2, STAT1, CST3, LYZ

Column: jci-135-182040-s181.xlsx-Fig_7M-Unnamed_18
Genes (51): CXCL11, FBP1, GNLY, GBP5, RNF213, CTSS, STX11, B2M, MT1G, FTH1, WARS1, SNX10, CD274, IFI30, CCL5, HLA-DPB1, IL32, SOD2, HLA-E, ICAM1, PFN1, CAPG, SQOR, G0S2, ITGB2, COXFA4L3, PRF1, GZMB, CXCL9, FCER1G, TAP1, HLA-F, FTL, STAT1, LYZ, IRF1, CXCL10, SRGN, LAPTM5, IDO1, PLEK, NKG7, ENO1, GBP1, UBC, UBD, MT2A, SAT1, CD74, HLA-DRA, CTSB

Column: jci-135-182040-s181.xlsx-Fig_7M-Unnamed_22
Genes (51): CCL5, IRF1, SAT1, COXFA4L3, LYZ, HLA-F, ISG20, FTH1, CXCR4, CXCL10, PFN1, IFI30, S100A9, UBD, GZMB, HLA-DRA, SQOR, COTL1, LAPTM5, GBP1, ICAM1, CTSS, GZMH, FBP1, PTPRC, B2M, S100A8, GNLY, SLC11A1, GBP5, WARS1, SOD2, NKG7, MMP1, SRGN, MT1G, IL32, CD8A, IDO1, CXCL9, ENO1, HLA-E, TAP1, CXCL11, MT2A, CAPG, G0S2, DDIT4, RNF213, UBC, PRF1
